Gene lists read by software from the paper's tables and supplementary files (Rummagene). Names were converted to human gene symbols, whatever the organism studied; row order is not kept.

Genes (1027): HNRNPA3, GPS1, CASP8AP2, UBE2D4, ODAD3, EIF3D, NDUFB5, CLIP3, NUCB2, RTN4, IDI1, ATP1B2, NTAN1, TXNL1, CCDC137, NDUFB3, ACSM1, EYA3, HSD17B11, ZNF84, NDUFS8, ZNF318, TTC7B, CSNK2A1, ABCB8, IFNAR1, AASDHPPT, TECR, PPAN, SCUBE3, AGO4, HARS1, HIPK1, EIF4G3, COMMD6, BAIAP2L1, SERPINA1, SHROOM1, SQLE, LDHB, PPIL1, MBD5, PCCB, PITHD1, CYP20A1, DNAJC5, ANKS6, TSPOAP1, CYB5R3, AP1S2, SORT1, RPAP2, DOCK3, SCOC, VPS29, CABYR, DLD, MPC1, FAM181B, KDELR2, SLC25A37, DHX57, ALKBH7, ATP5PD, TUBA4A, TUBD1, SAV1, FGF2, NEBL, GALE, GPX4, KIAA1958, RPS19BP1, SND1, MAP3K1, CRLF1, SLC25A17, PSD3, GSTP1, AAR2, UBAP2L, SOWAHC, EIF5B, ATP5F1B, PLIN2, CCSER2, MMRN2, NEK11, STK17B, COL11A2, DNAJB9, RNF187, ZFP57, YME1L1, SWAP70, CLDND1, MMD2, PACSIN2, MTCH1, RGS9, ATP6V1E1, POLR2F, DPM3, CWC15, ZFP62, CNPY3, TCF4, OSTC, CITED4, SERINC3, NFS1, PGM3, COPB2, FOLR1, YBX1, CTSF, MRPL49, WNT9B, LARGE2, TRIM24, OMG, LIMCH1, ARHGEF6, CALM1, UBE2D3, ANXA1, EOGT, DYNC1H1, HIP1, CRYBG3, HIPK3, CISD1, RBM7, MFGE8, USP24, FERMT1, SDK1, ZCCHC14, DYNLRB1, PSMA3, CLDN1, CC2D2B, SRSF10, NRTN, ZNF704, MLXIP, WDR83OS, MET, GEM, SLC22A5, S100A10, SMDT1, ZNF106, VDAC2, PHB1, LSM6, ECHDC1, ANTXR1, PC, UXS1, MAPK13, LSM7, UBA1, STUB1, MAK, STOML2, PCF11, FAM3A, CEP68, OCIAD1, IAH1, PFKL, PARVA, NECTIN3, ARID4B, ZHX3, MMUT, TBL1XR1, ANXA3, MID1IP1, CA10, GPATCH8, BCKDHB, AHSA1, ACTR2, PIAS1, TRIM28, CTNNAL1, RAB22A, TTLL7, KSR2, CD109, TMTC1, TERF2IP, ECI2, MRPL57, MBD4, DLAT, DPCD, RNF11, NEMP1, LIG1, KLHL22, HEATR6, SNU13, ARFGAP1, MAP7D3, TNS3, NAPRT, CHMP2A, MAN2A1, KDR, RAD23A, NIBAN2, RPP40, ATP6V1G1, RNF19A, TMED2, VARS1, TRPV6, AKT3, TJP2, DAD1, ATP5MF, LMO7, NDUFA7, DMAP1, TJP3, RAB5C, CCND2, AJUBA, SLC6A17, CCT5, KDM3A, RPA3, ITPR1, TOMM40L, DBNL, MDK, SLC44A3, TNRC6C, COL27A1, OSBPL3, BNIP2, G3BP1, ESR1, SPHKAP, ZFP82, MCL1, VPS45, CFAP36, SLC39A10, ITPR3, SAP18, GNPNAT1, CLUH, SPCS1, NDUFV3, ERP44, VEZF1, LATS2, FRAS1, ZMAT1, TNRC6A, ABI3BP, BCLAF1, HMGCR, PPP2R5C, CPT1C, LIN9, HECTD2, KRT17, PGAM1, ADIPOR1, CHTOP, NDUFB8, ATP5PB, RBM42, PWWP2A, ATP5F1A, TRPM4, MICAL2, INO80C, TJP1, RBCK1, PRKD3, POMP, FURIN, SPAG7, TGIF2, SRXN1, STAG1, PSMD7, EPB41L2, PGLS, CYP7B1, CREBBP, BMS1, PAPLN, TUBA1A, SIRT1, POLR2G, ATP6V1D, RGS11, MAGEF1, STK35, MYC, CA5B, CLIC1, NCBP2, SAR1A, RMND5B, PNRC2, MAST3, LRRC23, G6PC3, KPNA2, MAGED1, ATAD2B, COPB1, ZBTB5, MFSD1, TMEM178A, TXNRD3, HIRIP3, RPRD2, RBBP4, ENPP5, GBP4, CREG1, RHBDD3, PARD6G, SHISA5, PHF1, HSPA5, RCOR2, RAB10, SLC33A1, FAM81B, TMED7, BAIAP2L2, PAPOLB, MTCL2, EIF3J, SMAD1, PRMT5, DBP, TTC33, ECHDC2, SUCLG1, LTBP3, SCYL3, CEP192, CDK2, DCXR, PSMD6, DERL2, ANKRD6, ZNF18, MESD, NXPE3, KRT80, HOXC4, PPP1CA, ORMDL2, SDC1, TSG101, PCSK6, MIA2, YWHAB, HMGN5, ALDOC, SMARCB1, MYO6, DHCR7, UBE4B, CENPI, CCT3, SMIM8, PDIA3, ZNF605, PCMTD2, BPIFA1, TSTD1, TMEM54, EIF6, ILF2, MDH1, ZSWIM3, ASTN2, PSMB5, MMRN1, AK6, PCNX1, PRKCI, H2BC3, PPM1M, MXRA7, DDOST, RAD1, MMADHC, TAF6, SGSM1, ADGRG2, KBTBD4, ACAA1, CYC1, PPM1G, ZNRF2, MYH7B, ATP6V0A4, GPR153, LSS, IFNGR2, ABHD4, PNO1, GFPT1, MATN1, MRPL19, SLC17A9, SLC9D1, UTP14A, RABL3, SAMD11, TNFRSF19, GANAB, TMEM132A, RCOR3, NIFK, UFM1, ROPN1, PES1, MVB12A, KRT19, AAMP, FDPS, ADIPOR2, DGKE, NDUFS5, ZNF248, ANXA11, TBC1D4, NDUFB7, TXN2, DNAJA1, YWHAQ, TLE3, AFMID, EMC1, FAM204A, CES4A, LMAN2, DNAJC11, LEO1, SURF1, CDK11B, TCP1, VPS25, NOAZFP, SDHB, MDM4, LAMTOR1, SH3BGRL3, PSMG2, TOR3A, METAP2, PDHB, PLEKHA1, RWDD1, ITGA1, URI1, MZB1, ECE2, TOB1, LBH, ZNF513, MRPL54, FKBP2, DCPS, TLR6, NPAS3, FAM193B, VAMP3, ACTN4, FRY, ALK, ABCA7, UBB, BMF, NCMAP, RPS27L, ESRRA, RRM2B, CMAS, LAP3, TP53INP2, SMARCA4, PLXNA2, E2F5, SACK1H, SSB, DNAL4, RSPH1, ALG2, DNAJB11, CYB561, PLEKHA7, PLEKHB1, RIPK2, CYP51A1, ANAPC4, CYFIP2, PSMB7, MAP4K3, YWHAE, SLC16A2, ZDHHC9, DPM1, MOBP, EIF3E, POU2F1, CLSTN1, GNAI2, MBTPS2, TAGLN2, CHCHD10, CCT2, NDUFA11, FASN, SNX3, PPP1R37, TRMT13, TRAK1, TMED9, ABTB3, RAB11FIP4, GOLM1, SMG6, ROCK1, CFP, SERF2, RABGAP1, CYLD, CCDC33, HTR4, SH3D19, OSBPL1A, ATIC, EZH1, PDZD11, ATP5PO, BLOC1S5, ECM2, ZNF239, OGFOD3, LRRC58, CPSF6, WFDC2, SLC26A2, EPS8L1, RESF1, MORF4L1, FIBP, STOML3, PHLDA2, LRRC69, MORF4L2, PURG, ARHGAP27, RASGRP1, CSK, BCAM, PPP1R3G, NQO1, ULK1, UFSP2, RAMAC, AKR1B1, GOT1, CNDP2, N4BP1, TWF1, EWSR1, MYNN, PTPN14, PPIA, CNTROB, LARP1, URM1, CCDC93, GMPPB, ATP6V0C, BTC, PTK2B, CRAMP1, NRDE2, NFASC, CARS1, H1-4, RARG, CHRDL1, IZUMO4, PUM2, DAGLB, MYRIP, ZNF521, SRRM2, COPZ1, MAP3K6, FAM151B, DRAP1, COX18, NFATC2, FUT8, HM13, PSMD2, CARD6, HMGN2, MALT1, GFAP, NEDD9, RPL22L1, ARHGAP19, RAB11B, TRAIP, CD320, CFAP251, NPNT, RILPL1, PRXL2B, GCAT, CALR, COX5A, EPB41L4A, MED25, CLEC3B, LRRC59, HNRNPH2, NME9, TRIP11, TPM1, GART, TNS1, PTMA, TMEM64, PCGF2, LMAN1, ABHD14B, SPON2, COX4I1, PSAT1, BCL6, MRPL15, SGK1, RPS6KB2, HYPK, CCT7, CFDP1, TMBIM1, ZNF598, USP28, TSC22D2, NR3C2, BCL7A, ZNF862, LTV1, SNRPG, FBRSL1, CDR2L, EBP, BOLA3, NDUFS7, UBL4A, NT5C3B, CA9, CRYZ, BTF3L4, QRFPR, ADPRH, PHETA2, WIPF1, ARFIP2, MACF1, DCDC2B, SCN9A, GUK1, LRP2, GRIK5, SNRPD2, KALRN, PRDX2, ACTL6A, SRCIN1, UBQLN4, PSMB2, USO1, NPTN, MAGEH1, PAK4, IK, TNK2, TSLIG3A, MYL12A, CATSPERD, AMHR2, DTWD2, ITFG1, TSHZ2, PDE4D, HHAT, ESRRG, DDT, SLC2A1, NOL7, MTMR3, DKK3, ACVR2A, MARVELD3, SMARCC2, CCT6A, HDLBP, ACE, ARPC2, RANBP1, ZNF154, FZD7, NDUFV1, TCF7, RUFY3, FEM1C, PGAP4, UBA5, TMIE, DOCK6, HNRNPA2B1, ANXA2, CIB1, S100A11, DPM2, CCDC86, MLLT6, UBE2L3, CTSL, PPIB, PARP14, ACTR3, ANAPC5, GOLGA4, PARK7, UCK1, ATP5MK, PRR13, POU6F1, PDPR, IGF1R, CENPB, ERN2, AMOTL2, ADAM22, HECA, ZBTB18, HES4, PSMC2, EIF2S2, KDM6B, PDK4, LAMTOR5, GPX8, BROX, H2BC13, WARS1, ZMYM3, MYL6, MTURN, HERC1, NXNL2, KATNB1, PSMA5, TMBIM4, NAPB, MAST2, MFAP1, SH3BGRL, BRMS1, NASP, SPINK13, ETAA1, ATXN1L, GORASP2, TMEM9B, ATOX1, PPP1CB, SLC10A5, ELMO1, SLC38A9, BMPR1B, ABCF1, ACADVL, CCDC47, SEL1L3, ZBTB25, GOLGA3, LAMA2, FKBP1A, IGF2BP2, UGGT1, AP1M2, NSF, SYNE1, TM9SF2, ROBO1, PHPT1, NOD2, SUMF1, SAMD8, SEMA5A, CUTA, STT3A, TMEM213, SNF8, AARS1, PMPCA, MOGS, ST14, ARL14EP, HSPD1, TRAPPC5, SFTA2, TMA7, WDR25, TXNRD1, ERH, CLDN7, MIER3, JMJD8, TOR1A, ABCA5, CD63, SHTN1, PSMA6, NDUFA2, MSMO1, PRELID3A, ATAD3A, MARF1, TXNDC9, HOXC5, NDUFA8, RDX, SUOX, FLYWCH1, KRT9, RHOA, SLC35D1, F2RL1, TSR3, TUBB, ANXA5, PFDN1, GTPBP4, MISP, ARL1, ZFPL1, TBKBP1, RNF181, TIMM23, FDX1, LNX2, MLEC, COL22A1, RBM48, RARRES2, SLC48A1, ADGRA3, EDAR, DDIT4L, AFG2B, MANSC1, REST, SGK2, CCNI2, PROSER2, TMX2, YTHDF1, RAN, ZNF592, LRRK1, TGOLN2, EIF1AX, MPHOSPH6, CDON, CRTC3, ZNF292, KIF20B, WWP2, CAT, ATP5MC1, GPRASP1, TTLL10, NFE2L2, ZFP30, HSD17B10, SCRN1, APOE, EIF3I, ZNF395, UQCRC1, DDX23, CTDSP2, FGFR2, SNRPF, THAP2, RNFT1, FBXO30, ATP11A, SUPT4H1, NOSTRIN, CRTAP, UFC1, CLCN7, RHOF, ADGRG6, CYP4B1, OGA, PHLPP2, EMC7, MPND, APRT, PLOD2, FDFT1, PLA2G6, NDP, RMND5A, ESRP1, FKBP3, LFNG, FTSJ3, SDCBP2, NUDC, HIBADH, DNM1L, DDX5, ERP29, ROPN1L, DNAJA4, SLC2A13, RAB4B, PREX2, TMEM14C, SHANK1, GINM1, CUL4A, ARF6, TOR1B, TUFM, CCDC22, TYMS, P4HB, NDUFS4, GTF3C4, DAP, KNSTRN, CNPY2, MAP3K20, COL23A1, SPATA21, SSH1, RBM3, ATF6, CSRNP2, OPA1, SCNN1A, ATP6V1H, ARL6IP5, PRSS23, SHANK2, TMCC3, MRPL18, PRDM10, PAF1, TNFSF13, MEAK7, PNKD, JMJD1C, GCNA, DYRK1A, ZNF529, PIM1, ZC3H15, DCTN5, TUBGCP5, DBN1, GOLGA2, ZNF585A, TTC39C, MYH9, PDS5B, RNF38, MRPL27, KRT18, PLAG1, AR, TRMT10C, CLK3, NDUFS3, ARCN1, EMG1, CYBRD1, BACH1, ARPC3, CACUL1, SMIM15, DPP10, INO80D, ELOVL7, ZNF23, SORBS2, H2BC21, CERS6, ATXN7, GSPT1, SUV39H2, ACSL1, CCDC18, METTL21A, KHK, CD9
Column: 12864_2019_5616_MOESM3_ESM.xlsx-VENN_lists-heifer

Genes (50): XAF1, TPBG, LRIG1, AIG1, H2AC25, P2RY2, SYNPO, BACH2, ADAMTSL1, RTL8C, NDRG4, PDE12, UPK3BL1, FLVCR1, PLCB1, COQ8A, NDUFB9, SLC39A14, LAMA1, MCCC1, NDUFB6, SPATS2L, MATN4, LAMA3, RTN4RL2, ADCY7, SMO, PACSIN1, SLC13A5, CORIN, RAB1A, HDAC1, CEP85L, SLC43A3, ZMIZ1, JAM2, SLC25A10, PIEZO2, FAH, MRPL48, S100A4, ATRNL1, FKBP15, INKA2, CLDN3, CYB5B, CRIPTO, CLDN11, FUT6, SLC16A3
Column: 12864_2019_5616_MOESM3_ESM.xlsx-VENN_lists-lactating

Genes (435): RASSF4, NHSL2, CPAMD8, ZFYVE21, SF3B1, ELOVL6, MIB2, HSPA4L, TLN2, HECW1, CYP2C18, LARGE1, SLC18A2, S100A8, LTF, MYO9A, ZNF667, DHX40, PTPRB, SYT7, PRDX6, PHACTR2, AMIGO1, CAPZA2, CRELD1, GJB1, CHPT1, HSPA8, ASCC2, SMIM5, ECT2L, MOV10, ATP6V0D1, LGALS3, SMPX, MUC15, DPP3, TET1, JAK3, RB1CC1, GNB1, SNX25, TMEM171, MID1, GDI1, PLAC8, FKBP9, SAE1, ADK, TCAF2, COX11, CORO2A, AGTR1, RBMS3, SHC1, NSDHL, MOXD1, RHOC, TBC1D30, SURF4, ITGA7, JAG1, SRRT, KLHL24, KLHL29, LIX1, EPB41L4B, SPRYD3, HSPA4, SMKR1, FBXO44, COPA, G2E3, ABCA3, CCDC28A, TSPAN13, DERL1, CPEB3, CCDC14, DAB1, CDC42, OSBPL6, PIK3IP1, EPHB1, MEA1, PKM, SLC4A7, TUBB3, PLLP, RANGAP1, CREBRF, VNN1, PTPRF, NDE1, TCEA3, COPS3, ABCC8, TACR1, WLS, NRCAM, EMID1, FZD3, SLC6A15, LMNA, OPTN, SLITRK6, KANSL1L, PGAM5, ANXA4, DMPK, B3GNT8, XRCC3, VCL, TNIK, HNRNPM, SPDYC, TMC5, POLR2A, MYLK3, SLC5A1, PLEKHA5, KIF12, FBXO2, AKTIP, RAD54L, MGAT2, GALC, CRIM1, PEAK1, SERPINI1, EIF4A1, ZFYVE26, COX7A2, ZGPAT, DAAM2, TGFA, PLA2G4B, SLC29A2, SERINC2, SFRP2, PSMD1, PHLDB2, BLOC1S1, KIF23, HEXIM1, MANF, RYR1, ARHGEF19, HDAC9, PXMP2, MAP3K5, PDAP1, SCN1A, MRPL41, CAV1, RNASE12, RET, PITPNC1, REXO2, TPM4, PDGFC, DNAJC3, MLXIPL, TIMP2, LPAR1, KGD4, ASRGL1, L3MBTL1, GCNT3, DNAH5, PDXDC1, ITM2B, ITGA6, ZNF286A, FGFRL1, ACAA2, GUCY1B1, RUVBL1, LARP4, SLC35B1, ALG13, PSMA7, PEPD, STEAP4, GAREM1, ETF1, SLC1A4, CTNNA1, HSPA9, PDE9A, GDE1, FLRT2, NKD1, ALDH3A2, TMPO, DDIT4, INSR, LMNTD1, TCP11L2, GADD45G, NEB, FOLR3, HYOU1, STXBP2, MTMR10, CLDN4, SLC25A39, FLNA, RNF183, FRMD4A, RAB25, ANK1, ATP1A1, EIF4G1, SGCD, NUTF2, GJB3, RBMS2, NIN, PLA2G3, SIL1, ABCC3, GSTM1, LY6E, NR1D1, PLCG2, TMSB10, TMEM71, NAALADL2, NAP1L4, PKHD1, ACO2, KRT8, SGSM3, AMER1, MYCN, CAPS, FGD6, MT3, ELOVL5, SLIRP, HNRNPAB, GNMT, MAK16, BIN1, ITGA2, TMSB4X, NTNG1, SLC1A5, TC2N, CACHD1, GRIN2A, ECHS1, AP1B1, PPP1R1B, PEX10, TAF7, TPD52L1, MAL, JMY, NMT1, CCT8, KCNH8, CD47, PMM2, ACTR1A, PFDN2, CCND1, EXPH5, MACROH2A1, KLF2, FANCM, DGKA, VAV2, ARF1, ACTB, RRAS, GRB7, MBTD1, NDUFA5, USP5, PKD2, DENND4A, SLC28A1, PLBD2, CAPZA1, SRSF9, BRAF, STAP2, PMVK, GJB5, CUBN, FBN1, ZBTB44, SYNE2, POC1B, YPEL1, ZNF750, PGM5, NCAM1, CCDC68, KRT7, OTUD1, NUDT6, ETFB, NFKBIZ, LETM1, CACNA1A, WFS1, TGIF1, RADIL, MTHFD1L, ITGB5, ARGLU1, NACC1, MYL12B, LPCAT3, SMAD3, ENDOU, KIF26B, PSMC4, RAPGEF3, UQCRFS1, ABCF2, CLK1, WEE1, PDLIM4, ELOVL1, RFLNB, PRKCE, EZR, HCCS, NCDN, TAPBP, PSMC5, CBS, CTSK, ZNF280D, PRG3, MMP28, COXFA4, COPE, AGR3, ATG14, PGM2L1, NIM1K, ZC3H6, SPRY1, AP1M1, LAMB3, ERLIN1, ASB3, FOXO4, TSC1, PAQR5, ACTN1, WDR19, RPN2, FREM2, MYBBP1A, TUSC3, MSH4, B4GALT6, RBL2, ENPP2, TTC3, COL6A3, SEMA6A, DNASE1L1, GPC6, ADAMTS6, RHOB, DCTPP1, CACNA1G, SVOPL, CCND3, WDR81, INTS8, NEURL1, HSD11B2, RASGRF2, VCP, OTUB1, SERPINH1, NPEPPS, CLIP2, FHL1, GPCPD1, SELENOP, ERBB3, SDHC, CDC37, ITGB8, SYNC, COPG1, ACVR1B, WDFY3, EPN3, CTSC, CDK5RAP2, OAZ1, SNAP25, CFTR, UBE2N, PARP8, PSMA2, PLD1, TMEM120A, WASHC3, NLGN3, TGM2, ATP8A1, TRIOBP, SLC25A4, KDM6A, NFAT5, GNA14, TST, PPP1R9A, EIF4A3, VEGFC, ARPC4, RYR3, SCEL, TMEM50B, TET2, ARPC5L, BCCIP, CHMP4B, TCTA, DNAJC10, PLA2G4D, DPYSL2, ST3GAL4, GRK3
Column: 12864_2019_5616_MOESM3_ESM.xlsx-VENN_lists-NL_H

Genes (28): DENND6A, KAZN, TMSB4X, PANK3, IDH3B, NXPH3, PDE2A, MT2A, CDK3, LTBP2, DYNC1LI1, NCKAP5, SEMA6D, MXI1, BASP1, GABRE, MSRB1, EDF1, CAVIN1, PLSCR4, CYSTM1, FAM107A, POR, FLVCR2, N4BP2L1, PSEN2, SMOC1, PLOD1
Column: 12864_2019_5616_MOESM3_ESM.xlsx-VENN_lists-NL_L

Genes (66): PLEKHS1, IVD, GSN, RORC, ROBO2, RETREG2, PGAP6, TM7SF2, MICOS10, CCNG1, COA3, TM9SF3, PSMD14, ADAM9, SVIL, PRLR, OST4, LRP1, ANG, TFF3, PGR, SLC25A11, CYP27A1, CCSER1, PSMA1, AIFM1, MYO7A, PRRC1, SLC31A2, LDLR, RAB29, ARHGEF10, CCNI, COX17, MCF2L2, RNASE4, DHRS1, COX8A, BPIFB1, SNX30, COX6A1, SELENOS, NDUFA13, ADIRF, CAPN1, SLC31A1, GREB1, HMGCS1, ANAPC15, DOLPP1, NEK6, TXNIP, COX5B, IMMT, TFG, CNDP1, NME2, TXNDC17, GLUD1, ATP5PF, REV3L, NDUFA6, CCSAP, ECHDC3, NDUFA3, LIFR
Column: 12864_2019_5616_MOESM3_ESM.xlsx-VENN_lists-H_L

Genes (155): ITGB4, CCDC82, ARL2, CDH13, DBI, NUDCD3, GSTT2, ARHGDIA, GNB2, CLDN10, GFUS, ODC1, ALDH18A1, SLC25A36, OBSCN, PRPF4, TXN, SLC38A2, OGDH, SLC37A1, FNIP1, ALDOA, BSG, SIMC1, ABCA1, CGREF1, SYVN1, AKAP8L, KLF11, AMDHD2, S100A2, GJB4, TUBA1B, CAMK2B, SLC3A2, RFC5, NAA20, MYADM, COA8, AGT, GPI, RRBP1, NTN4, SMS, GHR, OLFML2A, SNRPD1, OGT, ABHD1, PFN1, SLC67A1, SLC25A29, ACADSB, ZGRF1, PTCH2, SNRNP25, BAG3, SEC61G, TIMP1, PPP5C, TMED4, CDK2AP2, TPI1, ARAF, KLF10, BUD23, IRS2, HMGB3, YWHAZ, SLC7A5, ENO1, SESN3, TSPAN7, FABP3, BRD8, ALPK3, CAPNS1, RALGAPA2, ZKSCAN1, PER3, SLC23A1, ATP6V1F, ACY1, TSKU, PBXIP1, PTGFRN, PRDX1, SULT1A1, ZBTB7C, MYO1A, CREB3L4, KIAA2013, GNG11, EIF5A, ACP5, NR1D2, ACSS3, PLEKHH2, UQCRB, MGAT3, IGDCC4, PDLIM1, PRRG3, NPL, KCNMB2, GALNT10, SRP14, UHRF1, TIAM2, PNP, CDC14A, LINGO1, ST3GAL6, GAS2L1, DHRS4, GOT2, SUSD2, NHP2, SCP2, GAL3ST2, ERBB4, FBLN5, CNNM3, TINAGL1, IRS1, MIF, PGD, LTBP1, ACSL4, GM2A, PLIN3, FBXO32, CFL1, SPDEF, TFRC, GYS1, NDUFC2, PHB2, ATP5IF1, PDZK1IP1, DHCR24, TOMM6, CD99L2, ARF4, MIEN1, TLE5, CYCS, ZFP36L2, ERGIC1, CTTN, TMEM63A, UAP1, CD82, DCHS1, POLR2E
Column: 12864_2019_5616_MOESM3_ESM.xlsx-VENN_lists-NL_H_lL

Genes (112): GSTA5, PODN, EPHX2, TLNRD1, LUC7L3, LUC7L, GNG11, ZFP36L2, S100B, ACAA2, PARVA, LY6E, PDXK, METTL9, MRPL43, ABCA3, PLA2G4F, MAPK15, ARHGDIA, GJB1, SAR1A, NACC1, USP54, MT2A, ARHGAP25, SHISAL1, TPM3, TIPARP, ITGB6, ATG14, LRRIQ1, CYP51A1, FAM3D, OXSR1, RPL37, CAV1, CLCN4, RPS29, HYOU1, MTMR1, MSMO1, SLC25A28, MS4A8, ARF1, RTL5, PLA2G6, FZD5, MMP28, SLC6A9, ALDH3A2, ATP13A4, BTG2, ANP32B, RTL6, CLK1, AOX1, PHGDH, TCEA2, RAB1A, SLC38A1, DBI, PIEZO1, MRI1, ATP6V0E1, NOS2, FAM3B, CCDC88C, VWA5A, NPC2, FBXO32, DBP, WFS1, MIF, TPD52L1, GM2A, ETHE1, BRD8, MOV10, NFYB, S100A16, MXI1, EPB41L4B, MKNK1, DUSP6, TMEM158, DTX3, TGM2, BCL7C, DYNLL1, NDUFA5, TMSB4X, ERGIC1, ALDH18A1, CAMK2B, H1-4, ST3GAL6, CCDC82, LPCAT2, TRAPPC2, HAUS5, FMOD, SGK1, NIPAL2, ELF4, FLNA, TUT4, ZNF576, RPN2, CYP27A1, ATP5F1E, ACTG1, SEC61G
Column: 12864_2019_5616_MOESM2_ESM.xlsx-ipsi_vs_contra_in_NL-Unnamed_0
Caption: Overall, 19**2**  Table S2. Exhaustive lists of up- and down-regulated genes in ipsilateral vs. contralateral ampulla in post-partum lactating (L), non-lactating (NL) cows and heifers (H) on Day 3 of the estrous cycle. Lists of associated Gene Ontology (GO) terms are provided for ipsilateral vs. contralateral ampullas in NL and H. (XLSX 231 kb)

Genes (53): SIMC1, SOX4, KLF11, HMOX1, AEBP1, SLC22A16, SHROOM1, SLC34A2, ABCA1, VEGFD, MMP28, APOE, EPB41L4B, SLC23A1, MICAL2, FRAS1, CDH13, DUSP6, PLA2G4D, PDE2A, LZTS3, NIPAL2, WDR45, MUC20, TCF23, VPS35, USP54, RPL36, SUSD3, BCL7C, SLC37A1, ZFP36L2, SLC39A9, SHISAL1, NPM1, LTBP1, H2BC26, SESN3, SLC25A29, GAL3ST2, GNG11, TCOF1, KIAA0513, CPD, UPB1, MYLK, DDIT4, AKAP12, WDR77, TSPAN13, MSH5, SOX13, PSMD14
Column: 12864_2019_5616_MOESM2_ESM.xlsx-ipsi_vs_contra_in_H-Unnamed_0

Genes (7): UPK1B, IGFBP6, RPL37, GJA5, PCDHGA2, GNG11, DBI
Column: 12864_2019_5616_MOESM2_ESM.xlsx-ipsi_vs_contra_in_L-Unnamed_0

Genes (18): MKI67, C1QB, FYB1, CENPF, SLC37A1, KIF11, CYP51A1, SPATS2L, GLB1, TBC1D8, PIGR, ARHGAP29, ABCG1, RUNX2, CHDH, ITGB3, PDE5A, IFT22
Column: 12864_2019_5616_MOESM1_ESM.xlsx-H_vs_L_in_ipsi_ampulla-Unnamed_0
Caption: non-lactating cows revealed no differentially expressed genes (DEG) in the ampulla. In this region, **1**  Table S1. Exhaustive and top-20 lists of up- and down-regulated genes in post-partum lactating (L) vs. non-lactating (NL) cows, heifers (H) vs. L, and H vs. NL comparisons in the ampulla and isthmus ipsilateral to the corpus luteum on Day 3 of the estrous cycle. Lists of associated Gene Ontology (GO) terms are provided for the H vs. NL and H vs. NL comparisons in the isthmus. (XLSX 106 kb)

Genes (104): TNFSF9, PDK4, RPL37, SEL1L3, ALDH9A1, H2BC21, MCF2L, NUCB2, TGFA, ACSBG2, NEBL, HSPA5, INSIG1, CABYR, TIMP1, STEAP4, GJB4, ASB15, TUBB3, RFLNB, H2BC13, PSMB9, PRKAG3, BRCA2, DSG2, FBXO44, MCTP1, ANAPC4, ADGRG6, FGF2, RNASE11, SCP2, TACR1, TXNIP, TMIE, TST, HMGCR, FASN, CHPT1, COL3A1, DNAJB9, BUD23, CDKN1C, SEC23B, SLC18A2, CGNL1, ME3, SLC23A1, NTN4, ITGB3, FGD3, COPS3, GDE1, HSD17B10, CABIN1, GLYAT, BSG, ABCC8, MAP3K15, ACY1, CAMK2B, CYP51A1, IDI1, AIF1L, LDLR, C2CD2L, PHLDB2, LLGL2, HMGCS1, GLUD1, DRAM1, EFCAB3, CNNM4, COL7A1, SQLE, PLPBP, FYB1, PLA2G4D, KNSTRN, ABCA13, PPIA, CSF1R, DYRK4, H2BC18, CHRDL1, GNPNAT1, DHCR24, TXNRD1, DDX5, MMRN2, AGT, GM2A, VNN1, NFKBIZ, MANF, OGDH, H1-3, ADK, FLT3, PDZK1, KLF11, LRP2, HK1, ERBB4
Column: 12864_2019_5616_MOESM1_ESM.xlsx-H_vs_L_in_ipsi_isthmus-Unnamed_0

Genes (30): PLA2G4D, LDLR, KLF11, ACSBG2, PDZK1, RFLNB, PDK4, TMIE, FYB1, TUBB3, H2BC13, ME3, MCTP1, ASB15, FGD3, NEBL, ABCA13, ACY1, RNASE11, GJB4, VNN1, ABCC8, PHLDB2, DYRK4, TIMP1, SLC18A2, EFCAB3, GLYAT, COL3A1, AGT
Column: 12864_2019_5616_MOESM1_ESM.xlsx-top_20_H_vs_L_ipsi_isthmus-Unnamed_1

Genes (200): LRP1, HK2, UCP2, TFF3, SLIT3, LRP2, GCA, FMOD, MRPL19, NEBL, DCHS2, SPAG16, OGDH, PMVK, MIMS2, NAP1L1, SLC30A4, TRPM4, USP54, AGT, UHRF1, ROR2, ATP1B2, NR3C1, SOX5, PNKD, BPIFB1, CSTB, HIF3A, GMNC, PTCH2, PBXIP1, RELN, FAT4, RNF180, FRYL, EPHA5, ARHGAP27, RNASE1, RCBTB2, MECOM, TSKU, AFMID, LAMA2, CNDP1, FMNL2, S100A2, GAB1, MYL5, SLC7A5, CCL28, TMEM154, DRC3, TIMP1, IGFBP7, EIF3M, ODC1, DNAJB9, CDH23, RAPGEF3, SCNN1A, CCND2, EHD3, TNFSF9, C3, P2RY2, MMP11, H2BC18, PARP14, GLYAT, FRMPD1, AMOTL1, KLC3, ADGRG6, CELF4, SAMD12, NTRK3, NTM, MYH7, GJB5, UPK3B, MUC15, ADGRL3, SUSD2, GAS2L2, LRRC3, SLC31A2, FLVCR1, SORBS3, FER1L6, TXNDC17, RABEP1, LYPD6, CREB3L1, SLC13A5, MGAT3, ERBB4, C1S, CAMK2B, GNAL, MOG, ENDOU, CYP27A1, KGD4, CAPS2, SALL1, POLR2G, CPNE5, NELL2, CHADL, DSC3, MYCL, ANKH, XYLT1, SHISAL1, TM9SF3, SH3BGRL, CGREF1, SLC31A1, RNASE4, TPBG, TTC28, EIF3D, TMIGD2, NYAP1, ZCCHC7, CCNG1, GM2A, FKBP15, SORBS2, S100A4, THBS3, ANG, SETX, MBOAT2, LMAN1, IST1, CREBRF, PDLIM2, GSN, MAPKAPK5, CCDC13, HIBCH, SEMA6C, ABLIM2, DTX3, OSBPL8, SVIL, CTNNA2, TBX3, TMEM263, SEL1L3, MME, KHDRBS3, CCSAP, BEX5, H2BC21, KCNH3, KLK10, GAL3ST2, KSR2, HSD17B10, CTNND2, FABP5, EPCAM, CYB5B, CD320, CNOT1, BPIFA1, TTC39C, ST3GAL5, ALCAM, ZDHHC11B, SLC23A1, MYRFL, TJP3, AKAP12, MYC, CXCL10, SMC1A, IGSF5, BSG, CYP1B1, ALDH18A1, UNC13B, LOXL4, ESRP1, GJB3, H1-3, CAVIN1, OTULINL, RSPH14, PRPF4, COL1A2, ACY1, GLUD1, MYO1A, SLCO3A1, SERPING1, DUSP5
Column: 12864_2019_5616_MOESM1_ESM.xlsx-H_vs_NL_in_ipsi_isthmus-Unnamed_0

Genes (37): TBX3, SLIT3, UPK3B, TNFSF9, CXCL10, EPHA5, FAT4, TMIGD2, BSG, ANG, GJB3, SLCO3A1, PDLIM2, CHADL, LRP2, H2BC21, FRMPD1, MOG, SUSD2, S100A4, MYRFL, SLC7A5, GLYAT, MUC15, CCL28, CREB3L1, ST3GAL5, PRPF4, GM2A, FMOD, RELN, ENDOU, CNDP1, CELF4, C1S, ATP1B2, FER1L6
Column: 12864_2019_5616_MOESM1_ESM.xlsx-top20_ipsi_isthmus_H_vs_NL-Unnamed_1

Genes (12): TACR1, ATP2B2, SPP1, PGM5, ATP13A5, KCNH3, TGFA, STEAP4, MYLK3, MYRF, FAT4, ANK2
Column: 12864_2019_5616_MOESM1_ESM.xlsx-NL_vs_L_in_ipsi_isthmus-Unnamed_1

Genes (177): CXCL10, KGD4, CPNE5, SLC31A1, XYLT1, EPCAM, CYB5B, MIMS2, RSPH14, TSKU, SUSD2, IGSF5, CGREF1, MMP11, SLIT3, GMNC, MME, MUC15, SAMD12, CCL28, FER1L6, PARP14, S100A2, SORBS3, PTCH2, ODC1, TJP3, UPK3B, EIF3M, DTX3, SMC1A, CNOT1, ARHGAP27, TPBG, FMOD, CAVIN1, MYH7, CD320, BPIFB1, CSTB, CTNND2, NTM, SHISAL1, ANG, NYAP1, LRRC3, SERPING1, CCDC13, LOXL4, LAMA2, SLC31A2, GAL3ST2, RCBTB2, SCNN1A, SLC13A5, SEMA6C, USP54, GCA, HIBCH, C3, FLVCR1, ENDOU, IGFBP7, CCND2, MYCL, MOG, GAS2L2, RNASE1, TTC28, TMIGD2, OTULINL, NR3C1, AKAP12, SLC30A4, ALCAM, SOX5, TMEM263, CELF4, KSR2, TTC39C, TMEM154, TBX3, KLK10, CREB3L1, UNC13B, KLC3, P2RY2, MYRFL, S100A4, NTRK3, CHADL, KHDRBS3, FRMPD1, THBS3, ST3GAL5, DCHS2, TRPM4, FKBP15, ADGRL3, SORBS2, ANKH, NAP1L1, HK2, SALL1, PDLIM2, AMOTL1, CTNNA2, COL1A2, EHD3, MGAT3, FMNL2, SH3BGRL, GJB5, ROR2, CCNG1, CYP27A1, BEX5, CCSAP, PMVK, C1S, SETX, RELN, CAPS2, UHRF1, RAPGEF3, PNKD, OSBPL8, LYPD6, ZCCHC7, DRC3, EPHA5, RNF180, TM9SF3, GAB1, FRYL, IST1, GJB3, ESRP1, MYO1A, SVIL, HIF3A, ZDHHC11B, UCP2, PBXIP1, DUSP5, PRPF4, CREBRF, LRP1, CNDP1, RNASE4, ATP1B2, MECOM, FABP5, LMAN1, CDH23, MYL5, DSC3, SLCO3A1, SPAG16, MYC, MAPKAPK5, BPIFA1, EIF3D, ABLIM2, RABEP1, NELL2, ALDH18A1, AFMID, TFF3, TXNDC17, POLR2G, GNAL, CYP1B1, SLC7A5, GSN, MRPL19, MBOAT2
Column: 12864_2019_5616_MOESM1_ESM.xlsx-VENN_lists-heifervsdry

Genes (80): HSPA5, DSG2, CHRDL1, PDZK1, MCF2L, MAP3K15, TUBB3, CSF1R, CHPT1, FYB1, COL3A1, PHLDB2, TMIE, SQLE, ITGB3, CABYR, AIF1L, MANF, MMRN2, SEC23B, FLT3, MCTP1, HK1, NUCB2, DDX5, ADK, DRAM1, DYRK4, HMGCS1, TST, COL7A1, FGD3, HMGCR, PLA2G4D, ACSBG2, DHCR24, BRCA2, PRKAG3, KNSTRN, ALDH9A1, COPS3, NFKBIZ, SLC18A2, CABIN1, RPL37, FASN, ABCC8, PSMB9, ANAPC4, RNASE11, LLGL2, TXNIP, GJB4, CGNL1, PLPBP, NTN4, SCP2, FGF2, IDI1, GDE1, TXNRD1, PDK4, FBXO44, H2BC13, LDLR, ABCA13, VNN1, CDKN1C, INSIG1, CYP51A1, PPIA, BUD23, ASB15, RFLNB, CNNM4, ME3, GNPNAT1, EFCAB3, C2CD2L, KLF11
Column: 12864_2019_5616_MOESM1_ESM.xlsx-VENN_lists-heifevslact

Genes (7): ATP13A5, MYLK3, ANK2, PGM5, MYRF, ATP2B2, SPP1
Column: 12864_2019_5616_MOESM1_ESM.xlsx-VENN_lists-dryvslact

Genes (21): AGT, GM2A, BSG, ERBB4, LRP2, ADGRG6, OGDH, HSD17B10, H1-3, SEL1L3, ACY1, H2BC21, H2BC18, TNFSF9, SLC23A1, TIMP1, CAMK2B, NEBL, GLUD1, GLYAT, DNAJB9
Column: 12864_2019_5616_MOESM1_ESM.xlsx-VENN_lists-heifervsdry_heifevslact

Paper: PMC6427878 (part 2 of 2)
